Paper: PMC10557714
Source: Rummagene, which extracts columns of genes from supplementary tables. Genes are given as human symbols even where the study used another organism, and not in the table's order.

Column: media-1.xlsx-Supp_Data_5-Supplementary_Data_5_Prognostic_signatures_that_are_well_predicted_in_breast_cancer
Caption: FN1, EMP2 and response to oxidative stress (e.g., TP53, PRDX1, VRK2) (Figure 2a and **Supplementary Data 1**)
Genes (47): ACTR3B, ANLN, BAG1, BCL2, BIRC5, BLVRA, CCNB1, CCNE1, CDC20, CDC6, CDH3, CENPF, CEP55, CXXC5, EGFR, ERBB2, ESR1, EXO1, FGFR4, FOXA1, FOXC1, GPR160, GRB7, KIF2C, KRT14, KRT17, KRT5, MAPT, MDM2, MELK, MIA, MKI67, MLPH, MMP11, MYBL2, MYC, NAT1, PGR, PHGDH, PTTG1, RRM2, SFRP1, SLC39A6, TMEM45B, TYMS, UBE2C, UBE2T

Column: media-1.xlsx-Supp_Data_5-Unnamed_1
Caption: FN1, EMP2 and response to oxidative stress (e.g., TP53, PRDX1, VRK2) (Figure 2a and **Supplementary Data 1**)
Genes (12): AZGP1, BIRC5, CALM2, DHCR7, HBB, IL6ST, MGP, OAZ1, RBBP8, RPL37A, STC2, UBE2C

Column: media-1.xlsx-Supp_Data_5-Unnamed_2
Caption: FN1, EMP2 and response to oxidative stress (e.g., TP53, PRDX1, VRK2) (Figure 2a and **Supplementary Data 1**)
Genes (13): ACTB, BAG1, BCL2, BIRC5, CCNB1, CD68, ESR1, GAPDH, GRB7, MMP11, MYBL2, PGR, SCUBE2

Column: media-1.xlsx-Supp_Data_5-Unnamed_3
Caption: FN1, EMP2 and response to oxidative stress (e.g., TP53, PRDX1, VRK2) (Figure 2a and **Supplementary Data 1**)
Genes (47): ALDH4A1, AP2B1, BBC3, CCNE2, CDC42BPA, CDCA7, CENPA, COL4A2, DCK, DIAPH3, DTL, EBF4, ECT2, EGLN1, ESM1, EXT1, FGF18, FLT1, GMPS, GNAZ, GPR180, GSTM3, IGFBP5, LIN9, MCM6, MELK, MMP9, MS4A7, MTDH, NMU, NUSAP1, OXCT1, PITRM1, PRC1, RAB6B, RASSF7, RECQL5, RFC4, RTN4RL1, RUNDC1, SCUBE2, SERF1A, SLC2A3, STK32B, TGFB3, TSPYL5, UCHL5

Column: media-1.xlsx-Supp_Data_5-Unnamed_4
Caption: FN1, EMP2 and response to oxidative stress (e.g., TP53, PRDX1, VRK2) (Figure 2a and **Supplementary Data 1**)
Genes (6): BUB1B, CENPA, HOXB13, NEK2, RACGAP1, RRM2

Column: media-1.xlsx-Supp_Data_6-Supplementary_Data_6_Gene_names_and_hazard_ratios_of_the_prognostic_signature
Caption: FN1, EMP2 and response to oxidative stress (e.g., TP53, PRDX1, VRK2) (Figure 2a and **Supplementary Data 1**)
Genes (50): ACAT2, ACSS2, ADA2, BCL2A1, CA3, CACNA1E, CACNG4, CD1B, CDK14, CEP72, CIMAP3, CLEC6A, CLEC9A, CMYA5, EIF4E3, EN2, FBXO36, FNTB, GLIS1, GPX3, HTR6, IL21, KCNIP3, KLHDC7B, MDGA1, MSX1, NEK10, NEU3, PDE8B, PLK2, PLXNB1, POU5F1, PPP2R3C, PTGS2, PTPN2, RAD51C, RBM3, RGS18, SEC16A, SIX2, SLC25A33, SLURP1, SOWAHA, SPEF1, SUMO2, THPO, UBTD2, UTP3, WDR37, ZBED2
